Paper: PMC12504684
Gene lists read by software from the paper's tables and supplementary files (Rummagene). Names were converted to human gene symbols, whatever the organism studied; row order is not kept.

Column: 42004_2025_1686_MOESM3_ESM.xlsx-Fig_4-Unnamed_1
Genes (359): AAK1, ABL2, ACVR1, ACVR1B, ACVR2A, ACVR2B, ACVRL1, AKT1, AKT2, AKT3, ALK, ANKK1, AURKA, AURKB, AURKC, AXL, BLK, BMP2K, BMPR1A, BMPR1B, BMPR2, BMX, BRAF, BRSK1, BRSK2, BTK, BUB1, CAMK1, CAMK1D, CAMK1G, CAMK2A, CAMK2B, CAMK2D, CAMK2G, CAMK4, CAMKK1, CAMKK2, CASK, CDC42BPA, CDC42BPB, CDC42BPG, CDK11A, CDK11B, CDK13, CDK14, CDK15, CDK16, CDK17, CDK18, CDK2, CDK3, CDK4, CDK5, CDK7, CDK8, CDK9, CDKL1, CDKL2, CDKL3, CDKL5, CHEK1, CHEK2, CHUK, CILK1, CIT, CLK1, CLK2, CLK3, CLK4, COQ8A, COQ8B, CSF1R, CSK, CSNK1A1, CSNK1A1L, CSNK1D, CSNK1E, CSNK1G1, CSNK1G2, CSNK1G3, CSNK2A1, CSNK2A2, DAPK1, DAPK2, DAPK3, DCLK1, DCLK2, DCLK3, DDR1, DDR2, DMPK, DSTYK, DYRK1A, DYRK1B, DYRK2, EGFR, EIF2AK1, EIF2AK2, EPHA1, EPHA2, EPHA3, EPHA4, EPHA5, EPHA6, EPHA7, EPHA8, EPHB1, EPHB2, EPHB3, EPHB4, EPHB6, ERBB2, ERBB3, ERBB4, ERN1, FER, FES, FGFR1, FGFR2, FGFR3, FGFR4, FGR, FLT1, FLT3, FLT4, FRK, FYN, GAK, GRK1, GRK2, GRK3, GRK4, GRK7, GSK3A, GSK3B, HASPIN, HCK, HIPK1, HIPK2, HIPK3, HIPK4, HUNK, IGF1R, IKBKB, IKBKE, INSR, INSRR, IRAK1, IRAK3, IRAK4, ITK, KDR, KIT, LATS1, LATS2, LCK, LIMK1, LIMK2, LRRK2, LTK, LYN, MAK, MAP2K1, MAP2K2, MAP2K3, MAP2K4, MAP2K5, MAP2K6, MAP2K7, MAP3K1, MAP3K10, MAP3K11, MAP3K13, MAP3K15, MAP3K19, MAP3K2, MAP3K20, MAP3K3, MAP3K4, MAP3K5, MAP3K6, MAP3K9, MAP4K1, MAP4K2, MAP4K3, MAP4K4, MAP4K5, MAPK1, MAPK10, MAPK15, MAPK3, MAPK7, MAPK8, MAPK9, MAPKAPK2, MAPKAPK5, MARK1, MARK2, MARK3, MARK4, MAST1, MATK, MELK, MERTK, MET, MINK1, MKNK1, MKNK2, MST1, MST1R, MTOR, MUSK, MYLK, MYLK2, MYLK4, MYO3A, MYO3B, NEK1, NEK10, NEK11, NEK2, NEK3, NEK4, NEK5, NEK6, NEK7, NEK9, NIM1K, NLK, NTRK1, NTRK2, NTRK3, NUAK1, NUAK2, OSR1, PAK1, PAK2, PAK3, PAK4, PAK5, PAK6, PDGFRA, PDGFRB, PDPK1, PHKG1, PHKG2, PI4KB, PIK3C2B, PIK3C2G, PIK3C3, PIK3CA, PIK3CB, PIK3CD, PIK3CG, PIKFYVE, PIM1, PIM2, PIM3, PIP4K2B, PIP4K2C, PIP5K1A, PIP5K1C, PKMYT1, PKN1, PKN2, PLK1, PLK2, PLK3, PLK4, PRKCD, PRKCE, PRKCH, PRKCI, PRKCQ, PRKD1, PRKD2, PRKD3, PRKG1, PRKG2, PRKX, PTK2, PTK2B, PTK6, RAF1, RET, RIOK1, RIOK2, RIOK3, RIPK1, RIPK2, RIPK4, ROCK1, ROCK2, ROS1, RPS6KB1, SBK1, SGK1, SGK2, SGK3, SIK2, SIK3, SLK, SNRK, SRC, SRMS, SRPK1, SRPK2, SRPK3, STK10, STK11, STK16, STK17A, STK17B, STK24, STK25, STK26, STK3, STK32A, STK32B, STK32C, STK33, STK35, STK36, STK38L, STK39, SYK, TAOK1, TAOK2, TAOK3, TBK1, TEC, TEK, TESK1, TGFBR1, TGFBR2, TIE1, TLK1, TLK2, TNIK, TNK1, TNK2, TNNI3K, TRPM6, TSSK1B, TSSK3, TTK, TXK, TYRO3, ULK1, ULK2, ULK3, VRK2, WEE1, WEE2, WNK1, WNK2, WNK3, WNK4, ZAP70

Column: 42004_2025_1686_MOESM3_ESM.xlsx-Fig_4-Unnamed_2
Genes (389): AAK1, ABL1, ABL2, ACVR1, ACVR1B, ACVR2A, ACVR2B, ACVRL1, AKT1, AKT2, AKT3, ALK, ANKK1, AURKA, AURKB, AURKC, AXL, BLK, BMP2K, BMPR1A, BMPR1B, BMPR2, BMX, BRAF, BRSK1, BRSK2, BTK, BUB1, CAMK1, CAMK1D, CAMK1G, CAMK2A, CAMK2B, CAMK2D, CAMK2G, CAMK4, CAMKK1, CAMKK2, CASK, CDC42BPA, CDC42BPB, CDC42BPG, CDK11A, CDK11B, CDK13, CDK14, CDK15, CDK16, CDK17, CDK18, CDK19, CDK2, CDK3, CDK4, CDK5, CDK7, CDK8, CDK9, CDKL1, CDKL2, CDKL3, CDKL5, CHEK1, CHEK2, CHUK, CILK1, CIT, CLK1, CLK2, CLK3, CLK4, COQ8A, COQ8B, CSF1R, CSK, CSNK1A1, CSNK1A1L, CSNK1D, CSNK1E, CSNK1G1, CSNK1G2, CSNK1G3, CSNK2A1, CSNK2A2, DAPK1, DAPK2, DAPK3, DCLK1, DCLK2, DCLK3, DDR1, DDR2, DMPK, DSTYK, DYRK1A, DYRK1B, DYRK2, EGFR, EIF2AK1, EIF2AK2, EIF2AK4, EPHA1, EPHA2, EPHA3, EPHA4, EPHA5, EPHA6, EPHA7, EPHA8, EPHB1, EPHB2, EPHB3, EPHB4, EPHB6, ERBB2, ERBB3, ERBB4, ERN1, FER, FES, FGFR1, FGFR2, FGFR3, FGFR4, FGR, FLT1, FLT3, FLT4, FRK, FYN, GAK, GRK1, GRK2, GRK3, GRK4, GRK7, GSK3A, GSK3B, HASPIN, HCK, HIPK1, HIPK2, HIPK3, HIPK4, HUNK, IGF1R, IKBKB, IKBKE, INSR, INSRR, IRAK1, IRAK3, IRAK4, ITK, JAK1, JAK2, JAK3, KDR, KIT, LATS1, LATS2, LCK, LIMK1, LIMK2, LRRK2, LTK, LYN, MAK, MAP2K1, MAP2K2, MAP2K3, MAP2K4, MAP2K5, MAP2K6, MAP2K7, MAP3K1, MAP3K10, MAP3K11, MAP3K12, MAP3K13, MAP3K14, MAP3K15, MAP3K19, MAP3K2, MAP3K20, MAP3K3, MAP3K4, MAP3K5, MAP3K6, MAP3K7, MAP3K9, MAP4K1, MAP4K2, MAP4K3, MAP4K4, MAP4K5, MAPK1, MAPK10, MAPK11, MAPK12, MAPK13, MAPK14, MAPK15, MAPK3, MAPK4, MAPK6, MAPK7, MAPK8, MAPK9, MAPKAPK2, MAPKAPK5, MARK1, MARK2, MARK3, MARK4, MAST1, MATK, MELK, MERTK, MET, MINK1, MKNK1, MKNK2, MST1R, MTOR, MUSK, MYLK, MYLK2, MYLK3, MYLK4, MYO3A, MYO3B, NEK1, NEK10, NEK11, NEK2, NEK3, NEK4, NEK5, NEK6, NEK7, NEK9, NLK, NTRK1, NTRK2, NTRK3, NUAK1, NUAK2, OXSR1, PAK1, PAK2, PAK3, PAK4, PAK5, PAK6, PDGFRA, PDGFRB, PDPK1, PHKG1, PHKG2, PI4KB, PIK3C2B, PIK3C2G, PIK3C3, PIK3CA, PIK3CB, PIK3CD, PIK3CG, PIKFYVE, PIM1, PIM2, PIM3, PIP4K2B, PIP4K2C, PIP5K1A, PIP5K1C, PKMYT1, PKN1, PKN2, PLK1, PLK2, PLK3, PLK4, PNCK, PRKAA1, PRKAA2, PRKACA, PRKACB, PRKCD, PRKCE, PRKCH, PRKCI, PRKCQ, PRKD1, PRKD2, PRKD3, PRKG1, PRKG2, PRKX, PRP4K, PTK2, PTK2B, PTK6, RAF1, RET, RIOK1, RIOK2, RIOK3, RIPK1, RIPK2, RIPK4, ROCK1, ROCK2, ROS1, RPS6KA1, RPS6KA2, RPS6KA3, RPS6KA4, RPS6KA5, RPS6KA6, RPS6KB1, SBK1, SGK1, SGK2, SGK3, SIK1, SIK2, SLK, SNRK, SRC, SRMS, SRPK1, SRPK2, SRPK3, STK10, STK11, STK16, STK17A, STK17B, STK24, STK25, STK26, STK3, STK32A, STK32B, STK32C, STK33, STK35, STK36, STK38, STK38L, STK39, STK4, SYK, TAOK1, TAOK2, TAOK3, TBK1, TEC, TEK, TESK1, TGFBR1, TGFBR2, TIE1, TLK1, TLK2, TNIK, TNK1, TNK2, TNNI3K, TRPM6, TSSK1B, TSSK3, TTK, TXK, TYK2, TYRO3, ULK1, ULK2, ULK3, VRK2, WEE1, WEE2, WNK1, WNK2, WNK3, WNK4, YES1, ZAP70
